Paper: PMC5626702
Source: Rummagene, which extracts columns of genes from supplementary tables. Genes are given as human symbols even where the study used another organism, and not in the table's order.

Column: 41598_2017_12692_MOESM1_ESM.docx-0-Gene_name
Caption: expression increased, suggesting that succinate initiates hMSC signaling cascade through GPR91 receptor (Supplementary Fig. **S1a**)  Supplementary information
Genes (6): ACTB, FIS1, MFN1, MFN2, OPA1, SUCNR1
